Paper: PMC7076158 (part 5 of 7)
Gene lists read by software from the paper's tables and supplementary files (Rummagene). Names were converted to human gene symbols, whatever the organism studied; row order is not kept.

Column: Table_1.XLS-T06_CIRI_Predict-Symbol
Caption: generated for each sample with different regions of the genome (Figure 1A). The CIRI (**Supplementary Table S1**)  Click here for additional data file
Genes (2347): AAGAB, AARS1, AASDH, ABCA13, ABCA5, ABCB10, ABCB6, ABCB7, ABCC1, ABCC4, ABCC5, ABCD3, ABCG2, ABHD12, ABHD18, ABHD2, ABI1, ACACA, ACACB, ACADM, ACADSB, ACAP1, ACAP2, ACER2, ACER3, ACSBG1, ACSF3, ACTR1A, ACVR2A, ACYP2, ADARB1, ADAT1, ADCY7, ADD3, ADGRE2, ADGRE3, ADGRE5, ADIPOR2, AEBP2, AFF1, AFF4, AFTPH, AGA, AGAP1, AGFG1, AGGF1, AGK, AGO2, AGO4, AGPAT3, AGPAT4, AGTPBP1, AHCTF1, AIMP2, AK2, AKAP10, AKAP7, AKAP8L, AKR1E2, ALAS1, ALG6, ALKBH5, ALMS1, ALS2, AMBRA1, AMFR, AMMECR1, AMPD3, AMY2B, ANAPC1, ANGPT1, ANK1, ANKFY1, ANKH, ANKIB1, ANKLE2, ANKRA2, ANKRD11, ANKRD12, ANKRD13C, ANKRD17, ANKRD27, ANKRD33B, ANKRD36, ANKRD42, ANLN, ANO10, ANP32B, ANXA7, AP1B1, AP1G1, AP2B1, AP3B1, AP3D1, AP4E1, AP5M1, APAF1, APBB1IP, APLF, APLP2, APOBEC3A, APOOL, APPBP2, AQR, ARAP1, ARAP2, ARB2A, ARCN1, AREL1, ARFGAP2, ARFGAP3, ARFGEF1, ARFGEF2, ARHGAP11B, ARHGAP12, ARHGAP19, ARHGAP26, ARHGAP5, ARHGEF12, ARHGEF3, ARHGEF37, ARHGEF9, ARID1A, ARID1B, ARID2, ARID3A, ARID4A, ARIH1, ARL13B, ARL6IP6, ARL8B, ARMC1, ARMC8, ARMH3, ARNT, ARPC1B, ARPC2, ARRDC5, ART4, ASAP1, ASCC2, ASH1L, ASH2L, ASXL1, ASXL2, ATAD2, ATAD2B, ATAD5, ATE1, ATF2, ATF6, ATF6B, ATF7IP, ATG14, ATG2B, ATG7, ATM, ATOSA, ATP11B, ATP13A1, ATP13A3, ATP1B2, ATP1B3, ATP23, ATP2B4, ATP2C1, ATP5F1C, ATP6V0A1, ATP7A, ATP8A1, ATP8B1, ATP8B4, ATP9B, ATRX, ATXN1, ATXN10, ATXN2, ATXN3, ATXN7, ATXN7L1, AURKA, AXIN1, AZIN1, B3GLCT, B4GALT5, B4GALT6, BABAM1, BACE2, BACH1, BANP, BARD1, BAZ1A, BAZ2A, BAZ2B, BBS7, BCAS3, BCL11B, BCL2, BICRAL, BIN2, BIRC2, BIRC6, BLTP1, BMP2K, BMPR2, BPTF, BRAF, BRAP, BRCA1, BRCA2, BRD10, BRD4, BRF2, BRIP1, BRIX1, BROX, BRWD1, BSDC1, BSPRY, BST1, BTAF1, BTBD3, BTBD7, BTN2A2, BTRC, BUB1, BUB1B, C1GALT1, C1RL, C1orf50, C2CD3, C2CD5, C2orf42, C5, C5orf15, C6orf136, C6orf89, CA8, CAAP1, CAB39, CACNA1C, CACTIN, CALCOCO1, CAMK1D, CAMKK2, CAMKMT, CAMLG, CAMSAP1, CAMTA1, CANX, CAPN15, CAPRIN1, CAPRIN2, CAPZA1, CARD8, CARF, CARHSP1, CARM1, CARNMT1, CASP8AP2, CASTOR2, CAT, CATSPERE, CATSPERG, CBFA2T2, CBFB, CBL, CBR4, CC2D1A, CCAR1, CCDC125, CCDC126, CCDC134, CCDC138, CCDC14, CCDC18, CCDC47, CCDC66, CCDC7, CCDC88A, CCDC9, CCDC91, CCNB1, CCNE2, CCNT2, CCNY, CCNYL1, CCSER1, CCT2, CCT3, CCZ1, CCZ1B, CD109, CD200R1, CD226, CD2AP, CD36, CD44, CD46, CD53, CD83, CD99L2, CDC123, CDC14A, CDC16, CDC27, CDC42, CDC42BPA, CDC7, CDCA2, CDCA8, CDH1, CDH23, CDK10, CDK11B, CDK13, CDK17, CDK19, CDK5RAP2, CDK8, CDKAL1, CDKL1, CDKN3, CDR2, CDYL, CDYL2, CELF1, CELF2, CENPH, CENPI, CENPK, CENPL, CENPN, CENPP, CEP128, CEP135, CEP162, CEP170, CEP192, CEP20, CEP350, CEP43, CEP57, CEP57L1, CEP85, CEP89, CEPT1, CERS2, CERS6, CFAP44, CFDP1, CHD1L, CHD2, CHD6, CHD7, CHD8, CHD9, CHEK1, CHEK2, CHP1, CHPT1, CHST12, CHST15, CHSY1, CIRBP, CIT, CIZ1, CKAP5, CLASP1, CLASP2, CLDN15, CLEC16A, CLEC2D, CLHC1, CLIC2, CLIP2, CLK1, CLK4, CLN6, CLNS1A, CLPX, CLSPN, CMC1, CMTM3, CMTM7, CNIH4, CNOT1, CNOT10, CNOT11, CNOT2, CNOT4, CNOT6, CNOT6L, CNOT8, CNOT9, CNST, CNTLN, CNTROB, COA1, COG2, COG3, COG5, COG6, COP1, COPA, COPG1, COPS5, CORO1C, COX5A, CPEB1, CPEB4, CPLANE1, CPSF2, CPSF6, CPT1A, CR1, CR1L, CRAMP1, CRAT, CRBN, CREB1, CREBBP, CREBRF, CRIM1, CRK, CRKL, CRLF3, CRLS1, CRPPA, CRTC3, CRY1, CRY2, CSE1L, CSF1R, CSF2RA, CSF2RB, CSGALNACT1, CSGALNACT2, CSNK1A1, CSNK1G3, CSPP1, CTBP1, CTBP2, CTC1, CTCF, CTDP1, CTNNA1, CTNNB1, CTPS1, CTPS2, CUL3, CUL9, CUX1, CYB561A3, CYBRD1, CYFIP1, CYFIP2, CYP2U1, CYSTM1, DAGLB, DAP3, DBP, DBT, DCAF10, DCAF11, DCAF16, DCAF17, DCAF5, DCAF6, DCAF7, DCLRE1B, DCP1A, DCP2, DCTD, DCTN6, DCUN1D1, DCUN1D4, DDB1, DDHD1, DDI2, DDX1, DDX17, DDX42, DDX52, DDX59, DDX6, DDX60, DEF6, DEF8, DENND1A, DENND1B, DENND3, DENND4A, DENND4C, DENND6A, DEPDC1B, DERL1, DGCR2, DGCR8, DGKD, DGUOK, DHDDS, DHRS3, DHRS7, DHRSX, DHTKD1, DHX29, DHX33, DHX34, DHX8, DHX9, DIAPH1, DIAPH3, DICER1, DIPK2A, DKC1, DLC1, DLG1, DLGAP4, DLGAP5, DMC1, DMTN, DMXL1, DNA2, DNAAF5, DNAI4, DNAJA3, DNAJA4, DNAJB12, DNAJB6, DNAJC16, DNAJC21, DNAJC5, DNAJC6, DNAJC7, DNASE2, DNM2, DNMT1, DNMT3B, DOCK11, DOCK5, DOCK7, DOCK8, DOP1B, DOT1L, DPF3, DPP8, DPY19L1, DPY19L2, DROSHA, DSE, DSTYK, DTL, DUS2, DVL3, DYM, DYNC1LI2, DYRK1A, DYSF, DZIP3, E2F1, E2F2, ECD, ECE1, ECI1, ECPAS, ECSIT, ECT2, EDC3, EDEM3, EEF1AKMT1, EEFSEC, EFCAB13, EFCAB14, EFR3A, EHMT1, EIF1B, EIF2AK1, EIF2AK2, EIF2D, EIF2S2, EIF3D, EIF3H, EIF4B, EIF4E3, EIF4ENIF1, EIF4G3, EIF5, ELAVL1, ELF1, ELF2, ELK4, ELL2, ELMOD3, ELOVL5, ELP2, ELP3, EMB, EMILIN2, EML5, EMSY, ENGASE, ENOX2, EP300, EPB41, EPB41L4A, EPC1, EPCAM, EPDR1, EPHB1, EPHB4, EPN2, EPRS1, EPS15, EPS15L1, EPSTI1, ERAP1, ERBB2, ERBIN, ERC1, ERCC2, ERCC6, ERCC6L2, ERGIC1, ERI1, ERI3, ERICH1, ERMAP, ERMARD, ERN1, ERP44, ESCO2, ESYT2, ETFA, ETFDH, ETV6, EVI5, EWSR1, EXOC1, EXOC2, EXOC6, EXOSC1, EXOSC10, EXOSC9, EXT2, EXTL3, EYA3, EZH1, EZH2, EZR, FADS1, FADS2, FAF1, FAM114A2, FAM117A, FAM120A, FAM120B, FAM13A, FAM13B, FAM168B, FAM169A, FAM193A, FAM193B, FAM20B, FAM228B, FAM53B, FAM91A1, FAN1, FANCA, FANCB, FANCC, FANCI, FANCL, FAR2, FARP2, FARS2, FARSA, FASTKD1, FAT1, FBF1, FBH1, FBXL13, FBXL17, FBXL3, FBXL4, FBXO11, FBXO30, FBXO33, FBXO38, FBXO42, FBXO7, FBXO9, FBXW4, FBXW7, FCAR, FCHO2, FCHSD2, FCSK, FDFT1, FECH, FEM1C, FGD3, FGD4, FGFR1OP2, FGGY, FHDC1, FHIP2A, FHIT, FIP1L1, FKBP8, FLACC1, FLCN, FLI1, FLVCR1, FMNL1, FNBP4, FNDC3A, FNDC3B, FNIP1, FNIP2, FNTA, FOCAD, FOXJ3, FOXK2, FOXM1, FOXN2, FOXN3, FOXO3, FOXP1, FRA10AC1, FRMD4A, FRS2, FRY, FRYL, FSD1L, FUNDC1, FUT8, FXR1, FYB1, G2E3, GAB1, GAB3, GABPB1, GABPB2, GAK, GALK2, GALNT10, GANAB, GAPVD1, GARRE1, GAS2L3, GATAD2A, GATAD2B, GBA1, GBF1, GCAT, GCLC, GCLM, GCN1, GDI2, GFI1B, GFM2, GIGYF2, GIN1, GINM1, GIT2, GK, GK5, GLCCI1, GLCE, GLE1, GLG1, GLIS2, GLMN, GLS, GLYR1, GMEB1, GMIP, GMPS, GNAI2, GNAQ, GNB1, GNB4, GNPTAB, GOLGA1, GOLGA3, GOLGA4, GOLIM4, GOLM1, GON4L, GOSR1, GPATCH1, GPATCH2L, GPBP1, GPBP1L1, GPCPD1, GPKOW, GPN3, GPR107, GPR155, GRB10, GRHL1, GRHPR, GRIN2D, GSAP, GSE1, GSK3B, GSPT1, GSR, GSS, GSTK1, GTF2A1, GTF2A2, GTF3C2, GTF3C3, GTF3C5, GTPBP1, GUSB, GXYLT1, GYPB, GYS1, HABP4, HADHB, HAGH, HAT1, HAUS2, HAUS6, HBP1, HBS1L, HDAC1, HDAC9, HDLBP, HEATR5A, HEATR5B, HECTD1, HECTD2, HECTD4, HELQ, HELZ, HEPACAM2, HERC1, HERC4, HERPUD1, HERPUD2, HGSNAT, HIBADH, HINFP, HIPK1, HIPK3, HIRA, HK1, HMBOX1, HMGCL, HMGCR, HMGXB4, HNRNPC, HNRNPH3, HNRNPM, HOMER1, HOOK3, HP1BP3, HPRT1, HPS1, HPS4, HPS5, HROB, HSF5, HSPA14, HTT, HUWE1, HYCC1, HYCC2, IBTK, ICE2, IDE, IDH2, IFFO1, IFNAR1, IFNGR2, IFT122, IFT46, IFT52, IGF1R, IGF2BP2, IGF2R, IKZF1, IL13RA1, IL15RA, IL27RA, IL6R, ILKAP, ILRUN, IMMP1L, IMMT, INCENP, INO80, INO80C, INO80D, INPP5A, INPP5B, INSR, INTS12, INTS2, INTS4, INTS6, INTS6L, INTS7, INTS8, INTU, IPO11, IPO7, IQGAP2, IQSEC1, IRAK3, ITCH, ITFG2, ITGA4, ITGAL, ITGAM, ITGAX, ITGB3BP, ITM2B, ITPA, ITSN1, JADE1, JAK2, JAZF1, KANK2, KANSL1, KANSL1L, KAT2B, KAT6A, KAT6B, KATNAL1, KATNBL1, KBTBD2, KCMF1, KCNQ1, KDELR2, KDM1A, KDM1B, KDM3A, KDM3B, KDM4B, KDM5A, KDM5C, KDM6A, KDM7A, KDM8, KEAP1, KEL, KHDC4, KIAA0232, KIAA0319L, KIAA0586, KIAA1191, KIAA1328, KIDINS220, KIF14, KIF15, KIF18A, KIF18B, KIF23, KIF24, KIF4A, KIFC1, KIN, KLHDC1, KLHDC10, KLHDC4, KLHL15, KLHL2, KLHL20, KLHL24, KLHL8, KMT2C, KMT2E, KMT5A, KMT5B, KNL1, KNSTRN, KNTC1, KPNA5, KPNA6, KPNB1, KRABD5, KREMEN1, KRIT1, LAMP1, LARP1, LARP1B, LARP4, LARP4B, LAT2, LATS1, LBR, LCAT, LCLAT1, LCMT1, LCOR, LCORL, LDAH, LDB1, LDLR, LDLRAD3, LEPROTL1, LETMD1, LIG1, LIG3, LIMK2, LIN54, LIN9, LITAF, LMBR1, LMBR1L, LMBRD1, LMBRD2, LMO2, LMTK2, LNPK, LNX2, LONP1, LONP2, LPAR1, LPCAT3, LPIN2, LPP, LPXN, LRBA, LRCH3, LRIG2, LRP5, LRPPRC, LRR1, LRRC28, LRRC37B, LRRC40, LRRC58, LRRC63, LRRC8A, LRSAM1, LRWD1, LSM14A, LTBP1, LTN1, LUC7L3, LYN, LYRM1, LYST, LZIC, MACO1, MAD1L1, MAML1, MAML3, MAN1A1, MAN1A2, MAN2A1, MAN2A2, MAN2B2, MANBA, MAP2K4, MAP2K5, MAP3K1, MAP3K2, MAP3K4, MAP3K5, MAP3K7, MAP4K3, MAP4K4, MAP4K5, MAPDA, MAPK1, MAPK8, MAPK8IP3, MAPK9, MARF1, MARK3, MARK4, MARVELD3, MAST3, MASTL, MAU2, MAZ, MBD2, MBD5, MBNL1, MBNL2, MBNL3, MBOAT1, MBOAT2, MBP, MBTD1, MBTPS2, MCCC1, MCF2L2, MCFD2, MCM10, MCM4, MCTP1, MCTP2, MCU, MDH1, MDM2, MED1, MED12, MED12L, MED13, MED13L, MED14, MED15, MED17, MED23, MED24, MED27, MED6, MEGF8, MELK, MEMO1, METTL15, METTL25, METTL3, METTL4, METTL6, METTL8, METTL9, MFN2, MFSD11, MFSD6, MFSD8, MGA, MGAM, MGAT5, MGME1, MGRN1, MGST2, MIB1, MICAL2, MICAL3, MICU1, MICU2, MIER2, MINDY3, MINDY4, MINPP1, MIS18BP1, MITD1, MKI67, MKLN1, MKS1, MLLT10, MMD, MMS19, MMS22L, MOB1A, MOB1B, MOB2, MON2, MORC3, MPHOSPH8, MPHOSPH9, MPZL1, MRPL2, MRPL22, MRPL3, MRPL30, MRPL35, MRPL37, MRPL47, MRPS35, MRTFA, MSANTD3, MSH2, MTA2, MTBP, MTCH2, MTFR1, MTHFR, MTM1, MTMR10, MTMR3, MTOR, MTR, MTRF1, MVB12B, MVP, MYBL2, MYCBP2, MYH10, MYO19, MYO1F, MYO9A, MYO9B, N4BP2L2, NAA15, NAB1, NACC1, NAP1L4, NAPB, NAPG, NARF, NARS1, NARS2, NBAS, NCAPD2, NCAPD3, NCAPG, NCAPH, NCBP1, NCBP3, NCOA1, NCOA2, NCOA4, NCOR1, NCOR2, NCR1, NDC1, NDE1, NDFIP1, NDUFA10, NDUFS1, NDUFS4, NECAP2, NEDD1, NEDD4L, NEIL3, NEK1, NEK4, NEK6, NEK7, NEK9, NEMF, NEMP1, NF1, NFAM1, NFAT5, NFATC1, NFATC2, NFATC2IP, NFATC3, NFE2, NFE2L2, NFE2L3, NFIA, NFIX, NFX1, NGLY1, NHLRC2, NID1, NIPAL3, NIPBL, NIPSNAP2, NKG7, NLK, NLRC5, NLRP12, NNT, NOCT, NOL10, NOL9, NOM1, NOP14, NPAT, NPEPPS, NPHP3, NPL, NPLOC4, NPRL3, NR2C2, NRDC, NRF1, NRIP1, NRXN3, NSD1, NSD2, NSD3, NSFL1C, NSMCE2, NSUN2, NUB1, NUDC, NUP133, NUP153, NUP155, NUP205, NUP210, NUP214, NUP35, NUP50, NUP54, NUP58, NUP62CL, NUP88, NUP98, NUSAP1, NXF1, OAS1, OAT, ODF2, OGA, OGDH, OGFOD3, OGG1, OGT, OPA1, OPTN, ORC2, ORC4, ORC5, OSBPL2, OSBPL9, OTUD7B, OXCT1, OXNAD1, OXR1, P2RX1, PABPC1, PACRGL, PADI4, PAFAH1B2, PAIP2, PAK1, PAK1IP1, PAK2, PAN3, PANK2, PANK3, PAPOLA, PARD3, PARN, PARP4, PARP8, PARP9, PARPBP, PASK, PATL1, PATL2, PAXBP1, PBRM1, PBX3, PCBD2, PCCB, PCF11, PCM1, PCMT1, PCMTD1, PCNT, PCNX1, PCNX2, PCSK6, PDCD10, PDCD11, PDE3B, PDE4D, PDE5A, PDE8A, PDHX, PDK1, PDLIM5, PDS5A, PDS5B, PDSS1, PDXK, PEAK1, PEAK3, PECAM1, PFKFB1, PFKFB4, PGAM5, PGAP3, PGD, PGPEP1, PGS1, PHACTR4, PHC3, PHF12, PHF2, PHF20, PHF3, PHF6, PHF7, PHIP, PHKB, PHLDB2, PHLPP2, PHRF1, PHYKPL, PI4KA, PI4KB, PIAS1, PIAS2, PICALM, PIGB, PIGF, PIGN, PIGU, PIK3C2A, PIK3C3, PIK3CB, PIK3CD, PIK3R1, PIKFYVE, PILRB, PIP4K2A, PIP4P2, PIP5K1A, PIP5K1B, PIP5K1C, PITRM1, PKD1L3, PKN1, PKN2, PKP4, PLA2G6, PLCG1, PLCG2, PLCL2, PLEK, PLEKHB2, PLEKHM1, PLEKHM2, PLEKHM3, PLPBP, PLVAP, PLXNC1, PMS2, PNISR, PNN, PNPLA6, PNRC1, POC1B, POLD1, POLE2, POLI, POLL, POLQ, POLR2A, POLR2J3, POLR3C, POLR3GL, POM121, POU2F1, PPA2, PPARA, PPFIA1, PPHLN1, PPIL2, PPIL3, PPM1A, PPM1B, PPM1L, PPP1CB, PPP1CC, PPP1R10, PPP1R12B, PPP1R7, PPP1R8, PPP2CA, PPP2R1B, PPP2R2D, PPP2R3B, PPP2R3C, PPP2R5A, PPP2R5C, PPP3CA, PPP3CB, PPP4R1, PPP4R3A, PPP5C, PPP6R2, PPP6R3, PPWD1, PRC1, PRDM15, PRDM2, PRELID2, PREX1, PRIM2, PRIMPOL, PRKAA1, PRKCB, PRKD3, PRKDC, PRMT5, PRPF39, PRPSAP2, PRR11, PRR14, PRR4, PRR5L, PRRC2B, PRRC2C, PRUNE1, PSD3, PSEN1, PSMA7, PSMB1, PSMC3, PSMD1, PSMD4, PSMD5, PSMD7, PSMD9, PSME3, PSME3IP1, PSME4, PSPC1, PTBP1, PTBP3, PTCD3, PTDSS1, PTEN, PTGES3, PTK2, PTP4A2, PTPN22, PTPN4, PTPN7, PTPN9, PTPRA, PTPRF, PTPRJ, PTTG1, PTTG1IP, PUM1, PUM2, PUS7, PXK, PXYLP1, QKI, QSOX2, QTGAL, QTMAN, R3HCC1L, R3HDM1, R3HDM2, RAB11FIP1, RAB23, RAB27B, RAB31, RAB3D, RAB3IL1, RAB3IP, RAB4A, RAB6A, RAB7A, RABEP1, RABGAP1, RABGAP1L, RABGEF1, RABGGTA, RACGAP1, RACK1, RAD23B, RAD51C, RAD54L2, RALBP1, RALY, RANBP10, RANBP2, RANBP9, RANGAP1, RAP1A, RAP1B, RAPGEF2, RARS1, RASA2, RASA3, RASGRP1, RASSF3, RB1CC1, RBBP8, RBL1, RBL2, RBM23, RBM25, RBM33, RBM39, RBM4, RBM41, RBM5, RBM6, RBX1, RC3H1, RC3H2, RCL1, RDH11, RDH13, RDX, RELL1, RELN, REPS1, REPS2, RERE, REV1, REV3L, REXO4, RFC1, RFC2, RFC4, RFESD, RFWD3, RFX3, RGS10, RGS6, RHAG, RHBDD1, RHD, RHEB, RHOBTB3, RHOF, RHOT1, RICTOR, RIF1, RILPL1, RIN3, RIPK1, RIT1, RLF, RMDN3, RMND5A, RNASEH2B, RNF10, RNF11, RNF114, RNF123, RNF13, RNF144A, RNF145, RNF149, RNF168, RNF169, RNF19A, RNF19B, RNF2, RNF216, RNF217, RNF24, RNF34, RNF38, RPA1, RPAP2, RPE, RPL14, RPN1, RPRD1B, RPS5, RPS6KB1, RPS6KB2, RPS6KC1, RPTOR, RRAGD, RREB1, RRM1, RRN3, RRP12, RSBN1L, RSF1, RSL1D1, RSRP1, RSU1, RTF2, RTN4, RTTN, RUFY1, RUNX1, RXRA, RYK, SAFB2, SAMHD1, SANBR, SAP130, SATB1, SAV1, SAXO6, SBNO1, SCAF11, SCAF4, SCAF8, SCAI, SCAP, SCARF1, SCCPDH, SCFD1, SCLT1, SCMH1, SCML4, SCNM1, SCYL2, SDAD1, SDCCAG8, SDE2, SDF4, SDHAF2, SEC11A, SEC14L3, SEC22A, SEC22C, SEC23B, SEC24A, SEC24B, SEC24C, SEC31A, SECISBP2L, SEL1L3, SELENOI, SEMA4B, SEMA4D, SEMA7A, SENP1, SENP2, SENP5, SENP6, SENP7, SEPSECS, SERGEF, SERINC3, SERINC5, SETD2, SETD3, SETD5, SETDB2, SETX, SF3B3, SFMBT1, SFMBT2, SFSWAP, SFT2D2, SFXN5, SGMS1, SH2B3, SH2D3A, SH2D3C, SH3BGRL2, SH3BP1, SH3GL1, SH3GLB1, SH3PXD2A, SHKBP1, SHOC2, SHPRH, SIAE, SIDT1, SIK3, SIN3A, SIPA1L1, SIPA1L3, SIRAL2, SIRT5, SKA3, SKAP1, SKP1, SLAIN1, SLAIN2, SLBP, SLC10A7, SLC11A1, SLC11A2, SLC12A6, SLC12A7, SLC12A9, SLC14A1, SLC15A4, SLC16A1, SLC19A1, SLC20A1, SLC20A2, SLC22A16, SLC22A23, SLC25A16, SLC25A21, SLC25A26, SLC25A36, SLC25A42, SLC25A43, SLC26A8, SLC29A1, SLC2A14, SLC30A7, SLC33A1, SLC35A3, SLC35A5, SLC35D2, SLC35D4, SLC35E2B, SLC35F5, SLC36A1, SLC37A3, SLC38A1, SLC38A10, SLC38A6, SLC38A9, SLC39A11, SLC39A8, SLC43A1, SLC43A3, SLC44A2, SLC44A4, SLC45A4, SLC4A1AP, SLC60A2, SLC66A2, SLC67A2, SLC6A9, SLC71A1, SLC7A1, SLC7A5, SLC7A6, SLC8A1, SLC9A1, SLC9A8, SLC9D1, SLCO5A1, SLF2, SLMAP, SLTM, SMAD2, SMAD4, SMARCA2, SMARCA5, SMARCC1, SMARCC2, SMARCD1, SMC1A, SMCHD1, SMG1, SMIM19, SMURF1, SNRK, SNTB1, SNX1, SNX11, SNX13, SNX14, SNX16, SNX2, SNX20, SNX29, SNX5, SOAT1, SON, SORBS1, SORT1, SOS2, SOX13, SOX6, SP100, SP3, SPAG9, SPAST, SPATS2, SPECC1, SPECC1L, SPEN, SPG11, SPG21, SPG7, SPI1, SPIDR, SPPL3, SPTA1, SRBD1, SRCAP, SREBF2, SRP54, SRPK1, SRPK2, SRSF1, SS18, SSBP2, SSBP3, SSH2, ST3GAL3, ST6GAL2, ST7, ST7L, STAG1, STAG2, STAM, STAT2, STAT3, STAT5B, STAU1, STAU2, STIL, STIM1, STK10, STK11, STK17B, STK24, STK39, STK4, STPG4, STRN, STRN3, STT3A, STT3B, STX6, STXBP4, STXBP5, STYK1, STYXL1, SUCLG2, SUCO, SUMF1, SUPT16H, SUPT20H, SUSD1, SUSD3, SUSD6, SUZ12, SWT1, SYAP1, SYNCRIP, SYNE2, SYNJ1, SYNRG, SYPL1, SYTL3, TAB2, TAB3, TACC1, TACC3, TADA2A, TAF1, TAF12, TAF2, TAF4, TAF4B, TAFA2, TAL1, TAMM41, TANC2, TANGO2, TANGO6, TANK, TAOK1, TAOK3, TARS2, TARS3, TASOR, TASOR2, TASP1, TBC1D1, TBC1D12, TBC1D14, TBC1D19, TBC1D22A, TBC1D22B, TBC1D23, TBC1D31, TBC1D32, TBC1D5, TBCCD1, TBCD, TBCEL, TBCK, TBL1XR1, TBPL1, TBX21, TCERG1L, TCF12, TCF25, TCHP, TCP1, TCP11L2, TCTN2, TDP1, TDRD3, TECPR2, TENT2, TERF2, TESK2, TEX2, TEX261, TEX264, TFAP4, TFB2M, TFCP2, TFDP1, TFDP2, TFG, TFPI, TFR2, TFRC, TGFB1, TGM2, THADA, THOC2, TIA1, TIAL1, TIMM23, TIMM23B, TIMMDC1, TLK1, TLN2, TM2D1, TM7SF3, TM9SF2, TM9SF3, TMBIM4, TMC5, TMCC1, TMCC2, TMED2, TMEM116, TMEM130, TMEM131, TMEM131L, TMEM135, TMEM138, TMEM143, TMEM164, TMEM165, TMEM181, TMEM209, TMEM245, TMEM248, TMEM38A, TMEM38B, TMEM39A, TMEM39B, TMEM41B, TMEM50A, TMEM59, TMEM71, TMEM87A, TMLHE, TMPO, TMTC1, TMTC2, TMTC3, TMX4, TNIK, TNK2, TNKS, TNKS2, TNPO1, TNPO2, TNPO3, TNRC18, TNRC6A, TNRC6B, TNRC6C, TOGARAM1, TOLLIP, TOP1, TOP2A, TOP6BL, TP53BP2, TPCN1, TPRA1, TPST1, TPT1, TPX2, TRAK2, TRAM1, TRAPPC10, TRAPPC11, TRAPPC13, TRAPPC6B, TRAPPC8, TRAPPC9, TRDMT1, TRIM11, TRIM23, TRIM33, TRIM35, TRIM37, TRIM38, TRIM58, TRIP12, TRIP4, TRIQK, TRMT1L, TRMT2B, TROAP, TRPM7, TRRAP, TSC1, TSEN2, TSLIG1, TSLIG3B, TSPAN14, TSPAN33, TSPAN5, TTBK2, TTC13, TTC27, TTC39C, TTLL1, TTLL12, TTLL4, TTLL5, TTN, TTPAL, TUBD1, TUBGCP3, TUBGCP4, TUT4, TUT7, TXNDC11, TXNDC16, TXNL4A, TXNL4B, TXNRD1, TYK2, TYW1, UBA2, UBA3, UBAC1, UBAC2, UBAP1, UBAP2, UBAP2L, UBASH3B, UBE2D2, UBE2E3, UBE2F, UBE2G1, UBE2I, UBE2J2, UBE2K, UBE2Q2, UBE2R2, UBE3A, UBE3B, UBE3C, UBE3D, UBE4B, UBN2, UBQLN1, UBR1, UBR2, UBR3, UBR4, UBR5, UBXN2A, UBXN4, UBXN7, UBXN8, UCHL3, UGCG, UGGT1, UGGT2, UGP2, UHRF2, UIMC1, ULK2, UMODL1, UNK, UPF2, URI1, UROS, USP1, USP12, USP14, USP15, USP22, USP24, USP25, USP3, USP31, USP32, USP33, USP34, USP37, USP39, USP4, USP42, USP45, USP49, USP6NL, USP7, USP8, USP9X, USPL1, UTP4, UTP6, UTRN, VAMP3, VAPA, VAPB, VASP, VDAC3, VIRMA, VMP1, VOPP1, VPS11, VPS13A, VPS13B, VPS13C, VPS13D, VPS35, VPS35L, VPS37A, VPS50, VPS8, VRK1, VRK2, VTI1A, VWA8, VWF, WAC, WAPL, WASF2, WASHC3, WDFY3, WDFY4, WDHD1, WDR1, WDR20, WDR26, WDR27, WDR31, WDR33, WDR37, WDR41, WDR47, WDR5, WDR59, WDR7, WDR74, WDR91, WHAMM, WIPI1, WIPI2, WNK1, WRN, WRNIP1, WSB1, WWC3, WWP2, XPNPEP3, XPO1, XPO5, XPO6, XPO7, XPR1, XRCC5, XRN1, XRN2, XRRA1, XYLT1, YEATS2, YES1, YIPF4, YIPF6, YME1L1, YPEL1, YPEL2, YPEL5, YTHDC2, YTHDF1, YWHAE, YY1AP1, ZBTB11, ZBTB35, ZBTB40, ZBTB44, ZBTB49, ZBTB8A, ZC3H13, ZC3H14, ZC3H18, ZC3H4, ZC3H6, ZC3H7A, ZC3H7B, ZC3HAV1, ZCCHC2, ZCCHC7, ZCCHC8, ZDHHC14, ZDHHC17, ZDHHC2, ZDHHC20, ZDHHC21, ZDHHC24, ZDHHC3, ZDHHC4, ZDHHC5, ZEB1, ZER1, ZFAND4, ZFAND6, ZFAT, ZFC3H1, ZFP57, ZFP91, ZFR, ZFYVE1, ZFYVE26, ZGRF1, ZKSCAN1, ZMIZ1, ZMPSTE24, ZMYM2, ZMYM4, ZMYM5, ZMYM6, ZMYND8, ZNF124, ZNF133, ZNF142, ZNF207, ZNF236, ZNF276, ZNF280D, ZNF292, ZNF3, ZNF337, ZNF341, ZNF346, ZNF362, ZNF383, ZNF410, ZNF451, ZNF510, ZNF516, ZNF566, ZNF569, ZNF577, ZNF585B, ZNF586, ZNF587, ZNF592, ZNF609, ZNF618, ZNF638, ZNF652, ZNF680, ZNF707, ZNF778, ZNF780A, ZNF789, ZNF79, ZNF81, ZNFX1, ZNHIT1, ZRANB1, ZRANB2, ZRANB3, ZSWIM6, ZUP1, ZW10, ZWILCH, ZZEF1
